Paper: PMC5300750
Source: Rummagene, which extracts columns of genes from supplementary tables. Genes are given as human symbols even where the study used another organism, and not in the table's order.

Column: v1.xml-Table_2-Gene_Region
Genes (12): DGKQ IL18R1 YDJC EOMES CCL17 MGAT4A PTPN22 RGS1 CD28 GSDMB NAB1 STAT4
